Paper: PMC9822106 (part 14 of 178)
Source: Rummagene, which extracts columns of genes from supplementary tables. Genes are given as human symbols even where the study used another organism, and not in the table's order.

Column: pcbi.1010761.s009.xlsx-Endo_GEMs-V1414
Genes (22): TEP1, NSUN5, DNAAF9, XAB2, APOBEC3D, CDC42EP3, WFDC2, TRAPPC9, SLC26A11, PIKFYVE, SP1, IFFO1, MON1B, TBC1D14, ATF3, SFSWAP, AP1G2, IL1R1, AGPAT3, CCL20, RAB8B, CHD3

Column: pcbi.1010761.s009.xlsx-Endo_GEMs-V1415
Genes (24): RASA2, GNB4, COG2, MRPL10, NPTN, STAB1, RABGAP1, ZNF493, C2CD3, SLC25A44, AP3M2, LEMD3, SEL1L3, LMNB1, BAG5, PLA2G2A, DPF2, RIN3, PDS5B, SYNE3, MAN1C1, ST6GALNAC6, DNAJB1, ATM

Column: pcbi.1010761.s009.xlsx-Endo_GEMs-V1416
Genes (28): MCM9, FOXJ3, CCDC144A, ACOX1, TGFA, DEFB4A, MED13, SCAF4, CABIN1, ORAI2, CAPN12, CNNM2, ZNF266, TSPYL2, EME2, JARID2, PIGB, TRPM7, PLAGL2, TOGARAM1, ING1, ZNFX1, PIAS2, SNRNP48, RAB11FIP2, PTPRG, RAB2B, TTPAL

Column: pcbi.1010761.s009.xlsx-Endo_GEMs-V1417
Genes (26): ZDHHC20, TENT4A, ZNF397, FAXDC2, SLC25A38, MIIP, NPTN, VRK3, POFUT4, ITCH, RHOU, SMAD4, AP1M1, SLC8B1, NISCH, SMG6, TOB1, ZBTB37, TNRC18, RETREG3, RNF216, PSEN1, MCOLN1, DPF2, CORO7, PRMT7

Column: pcbi.1010761.s009.xlsx-Endo_GEMs-V1418
Genes (27): PPP6R1, FAM217B, TRMT1, RRAD, RAB8B, CNOT10, SLC25A20, TENT5A, LAG3, APOBEC3G, GADD45G, PLCG1, STEAP1, CBLB, PLPP5, SMC1A, ENO3, NPC2, SYNPO2, MSRB1, ATR, VEGFA, UBR4, PTGR3, MXRA5, NLRC3, RREB1

Column: pcbi.1010761.s009.xlsx-Endo_GEMs-V1419
Genes (28): S100A4, SLC8B1, DCAKD, SH3TC1, NPC1, ZNF345, DENND3, NGDN, HLX, EFR3A, RNF146, LASP1NB, HELZ2, NAP1L3, MXD1, ARL17A, MICAL1, HEY1, CDKAL1, FAM228B, RAF1, SCPEP1, TSHZ1, RIC8B, AFF1, TOP2B, PTAR1, ZNF675

Column: pcbi.1010761.s009.xlsx-Endo_GEMs-V1420
Genes (28): CEP350, NOMO3, MICAL2, RASA2, LPGAT1, PLEKHN1, LYAR, PANK3, ANKMY1, SFI1, PRKRIP1, EPCIP, RNF44, MBD5, VAV3, GPR162, DOCK5, RAF1, UBN2, RFLNB, CCDC14, PARP6, RECK, TSC22D2, GTF2H2, FHIT, USP36, MTSS1

Column: pcbi.1010761.s009.xlsx-Endo_GEMs-V1421
Genes (29): ATP10A, MFAP4, CDYL2, IRAK4, LTA4H, FOXK1, ARSB, AARSD1, AGO2, SLC35A3, CHD1L, TGM1, RABGEF1, NUDT7, KIAA0930, SWSAP1, GATA2, ARK2N, HACD4, HNRNPLL, H2BC11, MIIP, ZNF284, NUP153, ADPRM, CSF3, ISG20L2, KIF21A, SETDB2

Column: pcbi.1010761.s009.xlsx-Endo_GEMs-V1422
Genes (26): ADPRH, CCDC191, LRRC26, ZFYVE16, LUM, KRT7, ANO9, REM2, P2RY8, ATM, USF3, LAMP3, PIGG, SETD7, ITFG2, ZXDC, TRAPPC11, RASSF4, ZBTB37, TUT7, TPD52, TFDP2, TLE3, RGS14, BLTP1, FGR

Column: pcbi.1010761.s009.xlsx-Endo_GEMs-V1423
Genes (29): SP2, METRNL, SPATA6, CCDC159, YTHDC2, MKNK1, ADAM17, TAF6L, GON4L, PRH1, VMO1, PDZK1IP1, SSBP2, TRAPPC5, NOL10, TCF20, ZMIZ1, MFHAS1, SERPINB8, DENND3, TOGARAM1, AZGP1, ASRGL1, ARSB, LBH, EED, ARHGAP1, TUBB6, ROBO4

Column: pcbi.1010761.s009.xlsx-Endo_GEMs-V1424
Genes (26): SLC39A10, XRCC4, FAM91A1, APBB1, NGLY1, ACADSB, SERPINI1, RAB3GAP1, IL12RB1, SLC7A6OS, OSBPL7, BCL2L11, HSP90AA1, OLFML2A, CLASP1, ZNF606, SLC5A3, ADGRG5, ATP6V1E2, TMEM170A, WDR54, TMED5, PPM1F, KCNJ8, SAMD1, PPP1R12C

Column: pcbi.1010761.s009.xlsx-Endo_GEMs-V1425
Genes (28): CLK2, MAP3K1, CDK10, ANKS3, ETV7, SRD5A3, SS18L1, ARL4C, BICD1, BOLA2B, CAPN15, NEU3, RAB9A, THRA, HPS3, MTF1, INPP4B, MAU2, RPS6KA3, CCNY, ZNF775, KLHL20, DPF2, FLVCR1, MTMR9, ZNF595, GAN, CARS2

Column: pcbi.1010761.s009.xlsx-Endo_GEMs-V1426
Genes (25): NCOA3, DIPK2A, SKIC2, KBTBD8, CDKN1C, PPTC7, IL36RN, ADGRE2, RABL2B, ANGPTL2, PSMA6, ATP6V1A, ZNF778, SYCE1L, SLC26A11, GEM, S100PBP, GGT5, PDPR, NUP107, KLHL25, ZNF107, CDK19, SLC2A1, METTL8

Column: pcbi.1010761.s009.xlsx-Endo_GEMs-V1427
Genes (27): B3GNT2, ZC3H7A, CDK10, ATF7IP2, WBP1, HDAC10, DIP2A, SAMD4B, OAS3, LZTR1, ZBTB11, TBL1X, MYLIP, VPS13C, TNFSF13B, PIBF1, SMIM14, SCYL3, RMDN2, CD40, ADNP, VTI1A, PARP12, EIF3C, PNPLA2, ISG20L2, TF

Column: pcbi.1010761.s009.xlsx-Endo_GEMs-V1428
Genes (27): EXOG, FBXL4, DHX40, ZNF317, NPTN, APOM, TMEM168, C3, TCTN3, PCSK5, FCF1, PIK3C2A, UNKL, INO80D, VPS26B, KICS2, DDI2, NFX1, DOP1B, SMURF2, FBXO3, CAPS, NSF, ZNF701, RNF122, LTN1, VPS54

Column: pcbi.1010761.s009.xlsx-Endo_GEMs-V1429
Genes (25): MOB1B, ARHGAP1, AGFG2, QTGAL, TAOK1, TOM1, PIGA, ADM5, CHRNE, PI3, DENND2C, DENND4C, WBP1, APOL3, SAP30, RAPGEF3, OXNAD1, FICD, NLRX1, RAD17, S100A8, PDIK1L, SWAP70, TBCD, UBE2S

Column: pcbi.1010761.s009.xlsx-Endo_GEMs-V1430
Genes (29): PPIF, VPS13A, ATXN2L, AASDH, GLCCI1, ZNF350, PDS5B, ZDHHC6, NOSTRIN, THAP1, ZMYND11, RASD1, PPM1A, TFE3, HERC1, VTI1A, ZNG1E, TM4SF1, SOS2, ST3GAL2, PTGES, PUM2, SHPRH, FYRD1, PPM1M, ZNF142, TGFBR1, EGLN1, RDH13

Column: pcbi.1010761.s009.xlsx-Endo_GEMs-V1431
Genes (26): ZNF468, SH3YL1, ZBTB10, BRCC3, MT1X, SEPSECS, METTL22, NAGA, WDR7, RAB1B, XPO6, HIP1R, TBC1D20, NCKAP5L, FADS3, ZDHHC21, PLTP, PIK3R3, SIRT1, PGAP1, FEM1B, IQSEC1, IFI44, CSNK1G3, NAA16, CENPV

Column: pcbi.1010761.s009.xlsx-Endo_GEMs-V1432
Genes (27): JMJD6, MT2A, GAPVD1, TAL1, PUS7L, STX16, RUFY1, HERC6, ATP6V0A1, GOLGA8A, CP, PNPT1, S100A13, NCALD, RETREG3, STEAP2, PROSER3, CAPN12, PIDD1, NAA25, EML4, STXBP5, ANAPC1, TMEM100, FBXO46, POSTN, RANBP9

Column: pcbi.1010761.s009.xlsx-Endo_GEMs-V1433
Genes (27): PABIR2, ANKRD49, RBM10, ZRSR2, COL9A3, LYPLAL1, ZNF248, NPRL3, SEC16A, DGCR2, ZNF628, THBD, SEL1L, AHI1, TATDN2, RIN3, COXFA4L3, APLN, TSPAN1, ARSA, APOL2, PHACTR1, LYRM7, PEAR1, WRN, EXOC2, PDE12

Column: pcbi.1010761.s009.xlsx-Endo_GEMs-V1434
Genes (24): ARSD, RXRB, SENP1, APC, WDR11, CDK19, ZNF420, RNF4, ABAT, MFSD8, PUS7L, ULK3, CCR10, ZNG1E, ZFP91, C1QC, ZHX2, CTBS, WWP1, GATD3, IFI6, GATAD2B, FAM53B, FSCN1

Column: pcbi.1010761.s009.xlsx-Endo_GEMs-V1435
Genes (26): HYAL2, TENT5A, LHPP, DUSP5, UBR3, CTDSPL2, PTPN9, SMARCC2, ATAD2B, SEC31B, FGR, KMT2B, GPRASP1, AARSD1, PPM1M, TBK1, SCN3B, KRABD5, GGT5, CHORDC1, KLHL15, SLC45A3, ZNF638, CDCA7, MOSPD2, KBTBD2

Column: pcbi.1010761.s009.xlsx-Endo_GEMs-V1436
Genes (24): DIPK2A, GJA4, LY6G5C, HYCC1, PNPLA2, ZBTB35, PIP4P2, SPMIP4, PDE6G, UVSSA, KPNA6, RHOQ, TOB1, NPDC1, ASPN, OTUD1, MIIP, PITPNC1, PLEKHA1, RNF214, BST1, CCND2, KIF2A, USE1

Column: pcbi.1010761.s009.xlsx-Endo_GEMs-V1437
Genes (28): JOSD1, CRY1, STK11, TGFBR3, TRANK1, ASGR1, KRT18, C5orf63, TPM1, IL17RA, SLC27A2, PTGR3, CYRIA, SETD5, STAG1, CASP10, DOT1L, MED13L, GTSF1, IL13RA1, THSD1, DHX38, EML3, HACD1, CARD11, N4BP2, AP3M1, STN1

Column: pcbi.1010761.s009.xlsx-Endo_GEMs-V1438
Genes (26): ZNF780A, DUSP16, EBF1, DNHD1, C12orf60, HSPA6, PPP1R15B, ZFX, SS18L1, ZRANB1, AKT3, CPVL, LRRC8C, RINL, NUP107, ATM, CARS2, ATXN7L3B, TCN2, RAF1, FNDC3A, SBF1, DCAF5, DNASE1L3, FBXW11, SMCHD1

Column: pcbi.1010761.s009.xlsx-Endo_GEMs-V1439
Genes (27): USP18, TMEM120A, LGALS3, C6orf47, TBC1D25, MSH3, HINFP, CCDC141, PURB, ZEB1, SAP25, MAP1B, SYCE1L, ASXL1, PRRT2, FNDC3A, UPF3B, REV3L, TRIM11, ATP10D, DDX60L, GTPBP1, GLMN, XPA, NACA2, ARK2C, TASOR

Column: pcbi.1010761.s009.xlsx-Endo_GEMs-V1440
Genes (27): RALGAPA2, FABP5, IRAK4, WDR83, PAPOLG, MBD3, ZNF329, CYB5D2, GLIPR2, ZBTB18, AREL1, TMED5, OPA1, DDX39B, RBM27, NINJ2, ZNF721, RANBP6, KAT7, KCTD13, MID1IP1, PI3, CXXC1, PRPS1, CDK11A, S100A2, PLCE1

Column: pcbi.1010761.s009.xlsx-Endo_GEMs-V1441
Genes (25): RABL2A, PPWD1, TLE4, DSG3, CDK11B, TMEM140, PURA, PRR5L, STRIP1, MAP3K12, RABGEF1, ZSWIM4, GPR15LG, AGAP4, STN1, CYP27A1, ZC3H7A, SLC25A26, PLPP5, USP9X, SLC4A7, NSMAF, SIK3, TMEM91, ERAP1

Column: pcbi.1010761.s009.xlsx-Endo_GEMs-V1442
Genes (23): PCED1A, MTUS1, ZDHHC17, ZNF568, RUBCNL, COG2, TMEM80, SMPD1, ZBTB39, DCAF5, ARAP3, PGGT1B, PGGHG, CWC22, ARRDC5, COX18, PAXIP1, NHSL2, HSP90AA1, LTN1, SNAI2, HIPK1, CTBP2

Column: pcbi.1010761.s009.xlsx-Endo_GEMs-V1443
Genes (27): PDK4, ATP6V0A1, CEPT1, CAPG, TMEM33, CHST2, NT5C3A, NCDN, MRPS31, CRACR2A, RDH10, NRGN, MLLT6, CEP192, CAAP1, COX4I2, FXYD6, LPGAT1, CCNT1, FUT4, PSME4, RBM10, SWAP70, CALML3, CDC14A, TENT4A, CCDC88A

Column: pcbi.1010761.s009.xlsx-Endo_GEMs-V1444
Genes (27): PABIR3, DIDO1, ITGA6, POC5, IER5L, NUDT19, SLC35A3, STK26, DHX57, AZI2, DGAT2, TMEM88, BDP1, ACAD8, AQP3, VCPIP1, WASHC2C, TMEM161B, AP1G1, SFI1, ANKS3, NR3C1, PCIF1, LMNB1, TUT7, CASD1, PDE12

Column: pcbi.1010761.s009.xlsx-Endo_GEMs-V1445
Genes (25): SMAD4, CBX7, MBD6, JADE1, TAPT1, TEPSIN, ALG6, SDC4, UBR2, ETV2, ITGA1, CABP4, GOLGA7B, TMEM107, BLTP3B, BACH1, RNFT1, RASSF2, ANKRA2, XPO1, ATP13A3, UBXN2A, EED, PELI2, MPPE1

Column: pcbi.1010761.s009.xlsx-Endo_GEMs-V1446
Genes (28): SCN3B, PFKFB3, CUL4A, HDAC9, MMP14, MMP19, SUGP2, HYCC2, NOSTRIN, TAPBPL, ZNF382, NLRC5, AP5M1, FAM110D, SDC4, TAL1, FHIP2A, S1PR2, STX1A, ARSG, FADS3, DNAJB1, SMCHD1, PLPP3, CYRIA, PLBD1, RNPC3, COP1

Column: pcbi.1010761.s009.xlsx-Endo_GEMs-V1447
Genes (26): PLAT, TGFBRAP1, DDX39B, FBXL4, ABHD15, VPS33B, GTPBP1, TENT4B, SNAPC1, RSKR, STK24, SPNS3, KIF20B, B3GNT2, AVL9, ALG12, BST1, PUM2, PSMA6, TMUB2, UBR4, TP53INP2, RAB13, PLAGL1, PIDD1, NPLOC4

Column: pcbi.1010761.s009.xlsx-Endo_GEMs-V1448
Genes (25): AP4B1, CDCA7, MMP17, DPP8, SMAD5, S100PBP, INPPL1, CEP78, GTF2IRD2B, SFSWAP, ZNHIT6, VIRMA, KLHDC4, LGALS3, TMEM33, FRMD4B, INPP4A, N4BP3, PDZD4, RNF141, KRT6B, RYBP, PGLYRP2, WDR89, GK5

Column: pcbi.1010761.s009.xlsx-Endo_GEMs-V1449
Genes (24): N4BP2, MFSD8, SRBD1, GPR146, USP33, ZBTB38, PPP4R3B, HCFC1, MLLT6, MTREX, DIP2A, PI4KB, ZNF562, KIF3A, MIA3, H1-2, MTMR1, ALG6, CDKN2D, MRPL1, AGGF1, FAM76A, MAGEH1, FN1

Column: pcbi.1010761.s009.xlsx-Endo_GEMs-V1450
Genes (25): H2AX, GPR146, ARAP1, CLASP2, PRAM1, RAP1GAP2, TAMALIN, UNC119, WDR73, DOP1B, WWP1, SCAF4, LRIF1, GADD45B, BLOC1S3, CDH6, MAP3K7, TLK1, EAF2, ENTPD4, RNF38, PUS10, ZNF320, TUBB6, SKI

Column: pcbi.1010761.s009.xlsx-Endo_GEMs-V1451
Genes (26): ATP9B, CRISPLD2, EDN1, ACSL4, TTC22, ACSF3, UBA7, INPP5K, TRMT10C, MIB1, FOXJ3, NIN, SAMD10, CASP2, MAOB, COMP, FAM110A, GCNT2, SNX29, PARP4, FCF1, ACAT1, POM121C, FAM199X, GOLPH3, TMEM158

Column: pcbi.1010761.s009.xlsx-Endo_GEMs-V1452
Genes (27): SLPI, RASA3, SETX, IRAK3, ZNF780A, AMFR, TRIM25, KLHL21, RLF, ZNF121, POLRMT, NAALADL1, TBC1D5, MYO6, INSIG1, SSX2IP, ZBTB41, TMEM131L, NR2C2, ARMH3, GPR68, BTN2A1, DGCR8, TRAPPC8, HUWE1, YLPM1, RALGAPA2

Column: pcbi.1010761.s009.xlsx-Endo_GEMs-V1453
Genes (27): ISG20, ELMO1, TIGD1, CSRP2, SSX2IP, RBM43, ZMYND8, TUBGCP2, RLN1, ATP10A, BTN2A1, SLC30A1, PPTC7, DDHD2, TMEM161B, CLASRP, LRRC32, FSAF1, MAP3K3, TTF1, BICD1, PANK3, STK24, CUL4B, CTTN, LRIF1, HEXIM1

Column: pcbi.1010761.s009.xlsx-Endo_GEMs-V1454
Genes (26): DUSP23, STIM2, ZNF419, FGD4, ZNF761, PTGR3, HYCC2, SMURF2, WAPL, PDGFRB, ZNF276, TTC13, FOXJ3, ZNF783, SPRR2A, GNG7, NOL10, LYNX1, JUN, ACSF3, FOXO3, HCFC2, ABCA4, OLFML2A, C6orf47, NBPF14

Column: pcbi.1010761.s009.xlsx-Endo_GEMs-V1455
Genes (24): TPK1, SIN3B, NR4A1, SUPT20H, METTL17, ZNF839, TFRC, ACSF3, ZNF654, STXBP6, STX17, PLPP3, NEIL1, KAT8, SMC1A, TENT2, PUM2, IREB2, PRKAR2A, ZNF487, ULK3, LAMP3, ZNF845, RAB24

Column: pcbi.1010761.s009.xlsx-Endo_GEMs-V1456
Genes (28): AQP3, TTC38, PDLIM3, POC1B, LIMD1, PLAT, POLRMT, ZNF134, ULK2, BMP2K, GTF2H2, ITPR2, PI4KA, CEACAM21, SBF2, MROH1, ARB2A, THUMPD1, CENPB, CEMIP2, KAT7, LCE3D, ZNF524, OTULIN, CUTC, TRMT10B, CDK19, PFKFB3

Column: pcbi.1010761.s009.xlsx-Endo_GEMs-V1457
Genes (24): CNST, ZNF275, COG1, CD59, ELMOD3, TSPAN1, H2BC11, NPHP3, RNF146, MPZL3, PIKFYVE, HECA, FRAT1, DYRK1A, EHMT1, SLC26A2, IL4R, SWSAP1, CSNK2A2, ST8SIA4, DYNC2I1, SCAF4, TMCC1, CPNE5

Column: pcbi.1010761.s009.xlsx-Endo_GEMs-V1458
Genes (28): WWP1, HNRNPLL, ATG2B, TRAFD1, OBI1, GSTP1, VPS37B, NFATC2IP, ZFP90, CEP192, PARP4, CAVIN3, SLC18B1, AP4E1, WDFY1, CPNE2, BTBD9, VWA5A, BLVRB, OTUD5, FGFBP3, PTAR1, RARRES2, PREX1, MAPKAPK2, ST6GALNAC3, TNIP3, TRIM66

Column: pcbi.1010761.s009.xlsx-Endo_GEMs-V1459
Genes (25): PPP2R5E, VPS11, SGSM1, ARRDC3, CHKB, RPS6KA4, SUPT3H, UGDH, CENATAC, JARID2, CD81, WDR83, LMTK2, MED13, ZNF684, GTF2IRD2, FAM219B, SP3, ZSCAN18, NUDT7, RRP12, MDM2, TGFB3, MEF2C, CWC25

Column: pcbi.1010761.s009.xlsx-Endo_GEMs-V1460
Genes (27): PHF8, NUFIP2, IGFBP3, FBXO33, LMO7, CCDC9, PEX26, PSAP, NPRL2, LMNA, LAMP3, ARRB1, ARHGEF40, C2orf76, DDX19A, CBL, MMAA, ATXN2L, CLDN7, WDR59, FBLN7, ZMAT1, COL5A3, GPD2, SERPINI1, S1PR1, G2E3

Column: pcbi.1010761.s009.xlsx-Endo_GEMs-V1461
Genes (27): PHKG2, CDK13, ZFAT, ATXN1, ZNF516, SERPINB8, RHOT1, CDK5RAP1, ULK1, TLR4, ZNF236, PANK3, ZNF282, STX16, TLE3, DNASE1L3, MRPL53, SAMD9, SEMA6B, ANKRD37, USP9X, USP25, EPS8, CAPN15, ZYG11B, SPAG9, IFI44

Column: pcbi.1010761.s009.xlsx-Endo_GEMs-V1462
Genes (25): MAN2B2, CST3, GALT, SLC16A7, RCBTB2, LRRC14, ZNF467, ORC2, ZFP91, SLC18B1, YTHDF1, ABHD2, AGGF1, COL3A1, PGLYRP2, ZNG1B, ARRDC3, GPR183, CBL, CEP250, NAB1, SEC24C, CD69, MYOM2, ZNF766

Column: pcbi.1010761.s009.xlsx-Endo_GEMs-V1463
Genes (27): PARP4, CNNM3, NOTCH1, ZNF143, PNPLA8, SPRR2B, MMP2, CST3, ARAP3, DRC8, SMIM8, MEF2A, MAP1LC3B2, CDKN2AIP, TMEM260, ATG16L2, AP5M1, RXRA, DMTF1, JUN, GSE1, PYROXD1, GADD45B, MMD, FBXO31, ATMIN, CLASP1

Column: pcbi.1010761.s009.xlsx-Endo_GEMs-V1464
Genes (25): OTUD7B, BRPF3, KRABD2, SNX29, SLC35E3, BACE2, SGF29, NBEAL2, KLHL28, EMP2, KAT6A, HIPK2, NCKAP5L, RAD9A, TCF7, TAOK1, CDK11A, DUSP6, SLC7A6, GALNT2, TP53I11, ZNF350, REV3L, SERINC2, SLC35E2B

Column: pcbi.1010761.s009.xlsx-Endo_GEMs-V1465
Genes (26): NCOA6, PHF7, ATP6V0A2, SOCS1, EVI5L, GCHFR, USP9X, FHIP1B, CDK10, CLOCK, ETV6, CMPK2, TFF3, BDP1, BLTP2, TLE3, CLK4, YY2, PELI2, PHF6, RPP21, RBM48, MAP3K1, CFAP20, PRPF39, E2F3

Column: pcbi.1010761.s009.xlsx-Endo_GEMs-V1466
Genes (26): RNF168, CREBBP, IL23A, PROSER1, FGD4, MTSS1, GJA1, HIC2, RBM10, RGS5, ANKRD27, GPR68, NBEAL2, N4BP1, NR4A2, FILIP1L, SETDB1, BTBD7, ZBTB16, PSAP, ZNF222, TTF1, STARD9, CATSPER2, PHC3, FYRD1

Column: pcbi.1010761.s009.xlsx-Endo_GEMs-V1467
Genes (26): LGALS7, ENDOV, CNOT10, ZNF345, ADAT1, HIGD1B, EED, C11orf96, COXFA4L3, SCX, DHX8, RCBTB2, FSD1, CITED2, PHF12, CEBPD, TNPO3, PYGO2, PPFIA1, PLPP5, PSME4, TBC1D20, DENND3, NADSYN1, RNF6, GRB10

Column: pcbi.1010761.s009.xlsx-Endo_GEMs-V1468
Genes (27): SKIC2, NFATC2, ELK4, PDZK1IP1, DPT, VRK3, GIMAP8, BCAM, LENG8, SHLD2, ANKRD36C, MRPS31, HOOK3, SCAMP1, SLC38A7, WDTC1, DGCR2, LCAT, FURIN, BCL2L11, SMIM8, COL4A1, TBC1D5, RNF111, CEP250, SESTD1, STAT6

Column: pcbi.1010761.s009.xlsx-Endo_GEMs-V1469
Genes (22): TNS2, CENATAC, APOBEC3F, F8A3, PGAP6, ATP6V0A2, RPL23A, LZTR1, PPFIA1, SAMD9, SLC35A1, NCOR2, STMN3, ZNF468, POLR3E, TMEM41B, CDK13, PCNX1, CYB561D2, CEPT1, ARHGAP17, TIAM1

Column: pcbi.1010761.s009.xlsx-Endo_GEMs-V1470
Genes (24): CSAD, TPP2, FAR1, ZNF689, TMEM91, CDC20, H4C8, VMAC, TMTC1, PARP8, CPEB2, TLNRD1, UBE2S, CDAN1, ARL4C, NOMO1, SLC7A6, NMB, CWF19L1, TREM2, SLC46A3, ARSG, CKS2, G0S2

Column: pcbi.1010761.s009.xlsx-Endo_GEMs-V1471
Genes (26): CNNM3, EFHC1, PGLYRP2, R3HCC1L, AKAP8, TUBGCP4, PMP22, AP4E1, FBXL3, ZNF747, MYO1F, TBC1D14, RYBP, TRMT6, KIF13A, TCTA, LEPR, CRTC2, STIM1, ABI3, DSTYK, IRF4, PHTF1, SAMD9, BICD1, FOXJ3

Column: pcbi.1010761.s009.xlsx-Endo_GEMs-V1472
Genes (23): HDAC7, RFX2, TRAPPC10, DDIT3, SPEN, PABIR3, ARRB1, ANKRD13A, SAMD9, HEXIM1, PBXIP1, EPG5, GCHFR, STC1, OTULINL, ARHGEF2, SCYL2, GOLGB1, RYBP, AKR1C3, MAP3K10, NFE2L3, GK5

Column: pcbi.1010761.s009.xlsx-Endo_GEMs-V1473
Genes (28): RFNG, TTC38, RAMP2, DRAM1, WWC3, MLXIP, ZNF879, MTFP1, ESF1, ZRSR2, RUBCN, ZNF512, ODAD3, HMGCR, CST3, ZNF83, LRRC7, ATP13A2, TMEM80, HGSNAT, PIK3C2B, RNF125, DMXL1, GOLPH3, ORMDL3, GRK5, ZFYVE27, DDX51

Column: pcbi.1010761.s009.xlsx-Endo_GEMs-V1474
Genes (28): TRIB3, USP33, VAMP1, SYNJ2BP, FDCSP, BCL2, ESAM, LPCAT2, GTPBP10, SLC25A44, SERTAD3, AMPD2, WASHC1, ASNSD1, SRF, PPP1R3F, GRAP, DDX3Y, CXCL11, DOCK5, QTGAL, DHRS3, FUT7, CYP2R1, ACP5, ISG20L2, MAP2K7, TBL1X

Column: pcbi.1010761.s009.xlsx-Endo_GEMs-V1475
Genes (24): LRP1, GADD45A, AKT3, PABIR2, GNAQ, UIMC1, PHF6, KSR1, PRKCA, PTMA, CRISPLD2, KLHL36, VPS36, PAQR7, NR2F2, ZNF318, SEC24B, TSLIG2, ADAMTS4, TIMP3, NDRG2, AKAP8, NVL, BAZ2B

Column: pcbi.1010761.s009.xlsx-Endo_GEMs-V1476
Genes (26): BRD9, UBR4, TMEM144, ZNF880, METTL17, MAPKAPK2, TMEM176A, FUOM, SMIM8, MFHAS1, GBA2, ZNF668, ADA2, KLF2, PITPNM1, PGD, ABHD2, ACER3, AP1M1, NNT, AGO2, PCNA, TASOR, N4BP1, PRRC2A, TGFB3

Column: pcbi.1010761.s009.xlsx-Endo_GEMs-V1477
Genes (28): LRRC69, INO80B, SH3BGRL2, NIN, PAFAH2, SAMD9, PPP2R5E, MAML2, AHR, UIMC1, UGCG, BLTP2, DUSP18, UTY, ZBTB16, TARBP1, PDZD8, KHDC4, SAA2, MICAL1, KIAA0319L, LLGL2, MED26, ZNF836, NBPF11, BRPF3, CDK13, TENT5C

Column: pcbi.1010761.s009.xlsx-Endo_GEMs-V1478
Genes (26): AGK, RCSD1, MBD3, DUSP18, DHX57, LYN, SULT1B1, EXOC2, JMJD6, SLC8B1, U2AF1, TXNRD1, LRRC58, MAU2, EPB41L3, USP38, DCAF1, TXNDC11, TYK2, MFSD11, RB1, ZNFX1, COL11A1, REC8, DAAM1, KLHL27

Column: pcbi.1010761.s009.xlsx-Endo_GEMs-V1479
Genes (26): ARAP2, BRCC3, PATL1, MICAL2, MTMR10, ABCC10, GPRASP1, FHIP2A, EGFL7, ZNF426, USP32, CCDC152, ARMC8, SLC30A7, SRGN, FBXO33, ARHGAP12, COP1, CHERP, SERPING1, NPRL2, ARHGEF7, ZNF551, RPTOR, ZRSR2, CCPG1

Column: pcbi.1010761.s009.xlsx-Endo_GEMs-V1480
Genes (24): ZNF638, HINFP, F2R, TRIM39, MED14, METTL15, RASA2, KAT6B, LFNG, FLCN, RUNX1, ZNG1B, IER2, POLRMT, CALML3, DDHD2, PPP3CB, ADA2, PIM2, POSTN, SRF, OCEL1, PANK3, YTHDC2

Column: pcbi.1010761.s009.xlsx-Endo_GEMs-V1481
Genes (25): RUFY1, MFSD8, RAPGEF3, POGLUT1, ETFBKMT, GDPD1, TIGD7, CLDN4, STAM2, PI3, NNT, AEBP2, LDLR, PXN, PABPC1L, TDRD3, TSLIG3B, CHKB, DHX57, UBXN7, CPSF7, ATP2B4, NUP160, ADAMTS10, FAM3D

Column: pcbi.1010761.s009.xlsx-Endo_GEMs-V1482
Genes (27): TINAGL1, TOR1AIP2, TOB1, C2CD5, TNFRSF4, GBP3, ARIH1, SLC23A2, C12orf76, PRR14, ABCB10, IRAK1, FAR1, KLHL3, CAMKK2, ZMYM6, LRRC37A2, NSF, TRIM13, RASSF4, MDC1, PIK3C3, TLR1, C12orf60, ALG12, CDS2, GSN

Column: pcbi.1010761.s009.xlsx-Endo_GEMs-V1483
Genes (25): NKAPD1, WDTC1, RPRD1B, ZNF430, MYBL1, CES1, PLVAP, SAMD9, SGSH, JUN, ZBTB16, SRGAP2C, MAP7D3, RAD17, CD2, CTSL, PLCB1, FYCO1, LENG1, EHBP1L1, MMEL1, AVL9, CDH13, MTHFR, ULK1

Column: pcbi.1010761.s009.xlsx-Endo_GEMs-V1484
Genes (22): UHRF2, CCNT2, TC2N, MLLT6, DOCK5, RESF1, GJA1, SMAD4, CEACAM21, PDPK1, ELMO1, UBA7, ZNF76, RARA, ADIRF, HGS, EXOSC6, RNASEL, ACAD8, INTS8, GTF2IRD2B, MAGEE1

Column: pcbi.1010761.s009.xlsx-Endo_GEMs-V1485
Genes (25): OPN3, LMBR1L, GPRASP1, KLF4, ADNP, ZNF701, KLHL36, STRN4, ZNF84, STIM1, RHOQ, BATF3, CPD, ZNF28, ZNF493, TBC1D9, NLRC5, VPS8, CDK12, FAM228B, ASF1A, CXCL3, ABLIM1, RXRA, RANBP9

Column: pcbi.1010761.s009.xlsx-Endo_GEMs-V1486
Genes (27): TIFA, STAM, MLXIP, LYZ, FAM43A, ANKRD36, SNX13, CLK2, LMO2, AGO3, DENND4A, CTSK, PHC2, AGPAT3, METTL8, MYEF2, UNC119, RORA, CHIC1, ARHGAP26, CNOT9, ATR, ZFHX3, GRAMD1B, FBXO38, PRKX, PABPC3

Column: pcbi.1010761.s009.xlsx-Endo_GEMs-V1487
Genes (26): CKLF, NFATC2IP, APBB1, NEIL1, TRAF1, HYCC2, CPNE2, ZFP30, FUOM, GNG7, RANGRF, CNOT6, TIFA, ZNF559, FHIP2A, LYVE1, ADGRG1, METTL18, PRR14, CENATAC, INSL3, MYO6, HTRA3, TBC1D20, ASPSCR1, SLC4A7

Column: pcbi.1010761.s009.xlsx-Endo_GEMs-V1488
Genes (22): CXXC1, SRF, FOXK1, TXNDC11, CDS2, ARK2C, TLR4, ESYT2, MS4A4A, TMEM245, XPO4, CRTC1, SEMA7A, SPINT2, ARHGEF2, ATR, TMED5, RYBP, CGRRF1, NOL12, TMEM41B, ZNF451

Column: pcbi.1010761.s009.xlsx-Endo_GEMs-V1489
Genes (27): XYLT1, CXCL6, SPIN4, SETDB2, ZMYM3, TCP11L2, ACP5, DCAF1, MED17, IRF2BPL, GUCY1A1, ATG13, TMCC1, IRS2, ACRBP, IFI44, PRR14, PSEN1, DGKH, HUWE1, TMEM140, CD70, CALD1, LYST, TOP3A, PLAT, CCND2

Column: pcbi.1010761.s009.xlsx-Endo_GEMs-V1490
Genes (26): NCOA1, KDM2A, SSH1, ARHGAP26, PWWP2A, RHOT1, NEU3, CTSZ, KMT2B, CSNK2A2, BBC3, CNBD2, ZFYVE16, CDK11B, BCAT1, TRRAP, PHLDA1, ATP13A3, ZNF445, RERE, COXFA4L2, FANK1, THSD1, DIAPH2, ARAP1, ZSCAN25

Column: pcbi.1010761.s009.xlsx-Endo_GEMs-V1491
Genes (27): KCNQ1, ACKR3, TRMO, PHKB, IL4R, PHLDB3, SSBP3, SMAD1, CENPT, ARMH1, ZC3H4, TSC22D2, EXOC1, PMS1, CREB3L2, ESYT2, SLC6A6, ANKDD1A, ZNF212, SLC60A2, RAB3GAP2, NCK2, RFX1, ZHX2, SMG6, ANO6, FBXO34

Column: pcbi.1010761.s009.xlsx-Endo_GEMs-V1492
Genes (26): CPSF7, ARHGEF40, PHACTR4, AFF3, APBB1, SULT1C4, APOC1, ZNF302, PLOD2, PLXNB2, DIP2A, MMP2, MSMB, DLC1, SYMPK, TRIM13, CYB5D1, RANBP9, WASHC2C, TYMS, PTX3, COA6, RFXAP, PCNA, STK26, LYPLAL1

Column: pcbi.1010761.s009.xlsx-Endo_GEMs-V1493
Genes (25): SCAF8, DENND4C, AGAP2, PDPR, TP53I11, RHPN1, STC2, ZNF480, SYNE1, PPIL2, CPD, STATH, RB1, TOB2, DIP2B, GIGYF1, THY1, TOM1, RREB1, SOCS3, TFEB, AFTPH, RASSF7, PRMT2IP, PHF7

Column: pcbi.1010761.s009.xlsx-Endo_GEMs-V1494
Genes (26): TRIM4, KMT2C, ZNF304, CENPC, AKT2, KRABD5, FHIP1B, TAMALIN, MAP3K7, HS3ST1, SPP1, RBBP5, TSC2, HHAT, TTLL4, SNX14, TM6SF1, BDKRB2, CXCL1, GM2A, RAB1B, RIMKLB, VPS11, AKTIP, CCDC32, MMP10

Column: pcbi.1010761.s009.xlsx-Endo_GEMs-V1495
Genes (25): FCF1, RNF41, MAP2K7, ALG6, RARRES2, SLMAP, PLCXD1, CHORDC1, DMAC2L, DHFR2, TRIM59, RNF169, UBR2, CNTRL, SELENOP, ZNF792, IGFBP3, ZBTB20, USP11, TBP, SRPX, CHRNE, ZNF236, PTTG1, ADAMTS10

Column: pcbi.1010761.s009.xlsx-Endo_GEMs-V1496
Genes (28): MTMR10, KPNA5, F2R, INSR, PEX6, BRD3, GNG2, LAMB3, ZNF587, MTA2, CLIP4, ORC4, CSGALNACT2, APAF1, ST3GAL6, ST6GAL1, ALOX5, PHTF1, FAM76A, PMAIP1, SAMD4A, ZNF48, KIAA0319L, SLC12A6, ANGEL2, LTBP4, ACER3, MYL9

Column: pcbi.1010761.s009.xlsx-Endo_GEMs-V1497
Genes (27): PCMTD2, MADD, CCNY, PHAF1, SPRTN, FHIP2A, SMAD7, IGFBP5, CTDSPL2, MMAA, VPS45, TMEM41B, MTO1, PSPC1, HMG20A, DUSP22, PRG4, ATE1, PIAS3, INHBA, TRAPPC10, HMGCS1, ZSCAN5A, TASOR2, DMXL1, ZNF597, TBC1D9

Column: pcbi.1010761.s009.xlsx-Endo_GEMs-V1498
Genes (26): SP3, LY96, CES2, KSR1, FEM1C, CHD7, SYCE1L, MAP2K4, APOL2, ETFDH, CIC, NBEAL2, LEAP2, TUBA1C, CEACAM21, BRD1, APH1B, ANKRD35, MEX3C, KMT2C, OTUD1, SPHK2, NRIP1, GZF1, LDLRAD4, AASDH

Column: pcbi.1010761.s009.xlsx-Endo_GEMs-V1499
Genes (24): POLG, RCAN1, CREB5, RCOR3, PARP4, IFIT2, SC5D, NR5A2, TMEM91, ZC3H8, MMD, USP25, POLD4, C9orf72, TOB2, GOLGA8A, LRIF1, ABCB4, KLHL21, SP1, AEBP2, IFITM1, RALGAPA1, NCK2

Column: pcbi.1010761.s009.xlsx-Endo_GEMs-V1500
Genes (28): REXO1, ZNF281, DUSP5, CPEB3, AOC1, GMCL1, ESYT2, PRR14L, UBE4A, NAA25, ZNF200, FEM1B, TMEM154, H2BC11, SMOX, ISG20, DOT1L, EXOC3, PLEKHG2, FES, ZNF586, MLLT10, PRKCE, UBR1, NBPF11, KIN, PNPLA6, CCDC191

Column: pcbi.1010761.s009.xlsx-Endo_GEMs-V1501
Genes (26): VCPIP1, CHERP, AASDH, VWA5A, VHL, NNMT, AGER, SOAT1, MTMR12, ATG14, DYRK2, MYL11, MEPCE, IRF9, NPC1, ULK1, DENND1B, GAPDH, KRABD5, ZNF562, MSH3, SQLE, GCNT1, ZNF701, GTPBP2, TMED8

Column: pcbi.1010761.s009.xlsx-Endo_GEMs-V1502
Genes (26): ATAD2B, UNK, STX1A, NPIPB15, SLC10A7, MRI1, PPP1R14B, TMEM33, RAB8B, WDR6, ITGB8, ELN, GDF15, ARL17A, PARP8, ABAT, SLMAP, PIF1, PRIMPOL, LARP4B, HIVEP2, TTC32, ZDHHC21, MAML1, PPP1R15B, PHF3

Column: pcbi.1010761.s009.xlsx-Endo_GEMs-V1503
Genes (28): ZDHHC1, RIF1, ING1, SCN1B, RAB3GAP2, INTS3, MLYCD, SGK1, DHX34, ENTPD4, OPA1, NPIPB4, MDM2, AGGF1, ZFC3H1, HCFC1, ZCCHC7, MZF1, SCAF4, TK2, MAN2C1, IP6K1, NRGN, KLF16, CHSY1, TMTC2, APBB3, PDPR

Column: pcbi.1010761.s009.xlsx-Endo_GEMs-V1504
Genes (26): STX17, PLXNB2, VPS36, NUDCD3, PHC3, DMTF1, CXCL17, PPTC7, AGAP6, VPS11, USP22, FBN1, STAG1, GPR82, REV3L, EXOC1, CXCL10, ATF7IP2, WWP1, TNFRSF10D, PCED1A, GAB1, ZBED6, HDDC3, SLC30A7, CCND1

Column: pcbi.1010761.s009.xlsx-Endo_GEMs-V1505
Genes (27): SLC35E3, CCDC186, C1R, DIS3L2, TULP4, APOOL, STYX, CHST2, PGAP1, ETV6, ITPR2, MAL2, BNC2, MPPE1, MT1X, MAP2K4, TRMT10C, ZMAT3, MICU2, FOXN2, MPHOSPH9, ADPRH, LMOD3, B4GALT5, NABP1, ANKDD1A, ZCCHC24

Column: pcbi.1010761.s009.xlsx-Endo_GEMs-V1506
Genes (25): SLC12A6, ING5, RAB8B, SH2D3A, USPL1, NEK9, PHLDA1, SLC16A7, SEC23IP, EXOG, ACAA2, ZNF420, SH3YL1, ARL17B, ZNF48, ABHD14A, RRN3, STARD4, NTHL1, UNKL, E2F3, POGLUT1, FRAT2, GTSF1, DLG1

Column: pcbi.1010761.s009.xlsx-Endo_GEMs-V1507
Genes (27): MAP1B, MGRN1, PIGG, ABCB10, MYC, TDRD3, PUM1, BCAS3, C12orf76, TWIST2, WDR82, ATP6V1A, SLC37A3, MCPH1, ARFGEF1, GPR155, NAA30, ASB8, ZDHHC20, POLK, SLX4, NFKBIA, WIPF2, ITGA2, SPP1, VCPKMT, PMS1

Column: pcbi.1010761.s009.xlsx-Endo_GEMs-V1508
Genes (25): C17orf67, MED23, SPATA33, RNF220, TRIM4, GTF2B, CLASRP, CEP135, TAF1C, PKIG, SRBD1, ITPKB, ABCA1, NUFIP2, ZNF292, SCAMP1, PIK3R3, KLHL8, BAG5, ZNF844, IFIT3, RNF4, HOMER1, CCL4, NAIP

Column: pcbi.1010761.s009.xlsx-Endo_GEMs-V1509
Genes (24): ZNF726, ARHGEF15, AQR, ABHD3, PIK3R3, ARHGEF3, AP3M2, NACA2, FAM117B, PLAGL1, DOCK10, SLC15A4, FBXO28, ERN1, FAM91A1, DHX8, ASCC3, CPEB3, DRC8, GRAP, FOXO1, PPWD1, FCHSD2, TAOK2

Column: pcbi.1010761.s009.xlsx-Endo_GEMs-V1510
Genes (28): UGDH, AGAP4, PTCD3, DIDO1, ARAP3, CNFN, ATE1, SHROOM1, MICU2, CCNY, RAD54L2, FBXO3, PANK2, ICE2, BLTP2, HIPK2, SLC36A4, CLEC16A, ZDHHC21, ELL2, NUP98, KANSL1, KIF1B, ZFYVE27, GGT5, NAB1, GAPVD1, CNNM3

Column: pcbi.1010761.s009.xlsx-Endo_GEMs-V1511
Genes (25): L3MBTL3, PIDD1, PDE7B, SH3YL1, RBM14, ORC2, LRG1, TUG1, ARRDC4, NOMO1, MIGA1, RIPOR2, METTL16, UIMC1, WDR26, PARP12, CXCL2, ZNF302, SMARCC2, OSBPL5, DTNBP1, AQR, SIN3A, ZNF790, CALCOCO1

Column: pcbi.1010761.s009.xlsx-Endo_GEMs-V1512
Genes (26): SOS2, CDKN2D, ATG9A, ASB1, JARID2, PCYT1A, SUSD1, FRMD4B, CSF3, OTUD1, DPYSL2, ATXN2, CASP2, SGSM2, B3GNT7, VPS13A, COA6, SH2D3C, RALGDS, ZNF549, RBL1, DIPK2A, ARL5B, CDC20, TNS2, TRAPPC5

Column: pcbi.1010761.s009.xlsx-Endo_GEMs-V1513
Genes (26): SLC33A1, TRMT10B, MCOLN1, MTG1, SLC16A13, GPANK1, CASS4, BMP2K, TATDN2, VTI1A, MON2, ITGA9, DNAJC16, ARHGAP19, DHX37, MLKL, CCRL2, MEX3C, TRMT6, SLC31A2, FHIP1B, TNK2, PDS5A, REV3L, TRPM7, TIPARP

Column: pcbi.1010761.s009.xlsx-Endo_GEMs-V1514
Genes (28): TBC1D9, POLR2M, ZKSCAN8, MAP2K6, TASOR2, DENND4C, CARF, CMIP, FAR1, PPOX, RAB31, ZNF790, FKRP, SORBS2, KIAA0825, LENG8, ADNP, MICB, PHLDA1, METTL8, RMDN2, ZMAT3, LYAR, JARID2, RB1, KIAA0930, CSNK2A2, CDKN1C

Column: pcbi.1010761.s009.xlsx-Endo_GEMs-V1515
Genes (26): CXCL8, TSPAN2, MAP3K14, IDO1, COG3, STX12, MIDEAS, ARAP3, DGKD, RB1, GDPD1, GRIPAP1, ATP11B, WIPF2, SF3A2, WWP2, TMED5, ZBTB32, PPP2R5A, PDK4, BEX5, STAT5A, MAD2L1, POC1B, FAM8A1, HELZ

Column: pcbi.1010761.s009.xlsx-Endo_GEMs-V1516
Genes (26): FUT8, LRRC8C, TAGLN, SRPX, CAPN7, TNFRSF21, TTF1, ZBTB7B, LPCAT4, PREPL, ANKRD44, HINFP, MXRA5, SH2B2, SERAC1, STARD4, ZCCHC3, MAPK14, PRKRIP1, DPF3, ANKRD49, UIMC1, SLK, PHACTR1, PPP1R3F, ATP6V1B2

Column: pcbi.1010761.s009.xlsx-Endo_GEMs-V1517
Genes (25): F8A1, WDR6, ASAP1, TRAK2, CLSTN1, ACSL4, GBP3, OGT, NBPF19, SEC24A, UIMC1, CCNL2, ECD, UBA7, NABP1, DCP1A, GALNT10, BLOC1S3, DUSP4, STX11, TCFL5, HELLS, CLEC7A, PRDX1, STAC3

Column: pcbi.1010761.s009.xlsx-Endo_GEMs-V1518
Genes (28): SFN, LMBRD2, DICER1, ABCC10, BTBD7, PRSS8, MAPK11, ZBTB24, SLCO2B1, DNAJC13, OSTM1, NUAK2, SETD7, ZSCAN9, HOXB3, DNAJB4, RPA1, EVI5L, RHOB, ZDHHC18, CREBZF, MSL1, CPSF7, NADK, NR2C1, ASXL2, FYCO1, SECISBP2L

Column: pcbi.1010761.s009.xlsx-Endo_GEMs-V1519
Genes (23): MDK, SOCS5, L3MBTL4, ZNF844, HGS, IER3, ASCC3, CDK5RAP1, ARHGAP27, DUSP23, DENND6A, RTP4, UBE2V1, ACTB, PDS5B, EHF, PLEKHF2, COMP, RBM27, FCSK, MYD88, WDFY3, PURA

Column: pcbi.1010761.s009.xlsx-Endo_GEMs-V1520
Genes (26): NPTN, MAFK, CEP290, CCDC14, INPP5B, B3GALT4, S100A4, RAPGEF6, C1GALT1, ALG6, SPRTN, ZNF506, PBX3, KANSL3, AMN1, RMND5A, TTN, IGFBP2, ZRSR2, FAM111A, AUTS2, AP4S1, ELL2, RNF168, PDZD8, ZZEF1

Column: pcbi.1010761.s009.xlsx-Endo_GEMs-V1521
Genes (28): RANBP9, C18orf32, IRS2, TOX2, RAB3GAP1, ULK3, SERPING1, FGFR1, UBQLN2, STK11, TRMT10C, TRIQK, RNPC3, GATA2, ZFYVE27, RCHY1, CLDN11, ZC3H18, ATF2, ALS2, ST3GAL2, AP3M2, MT1E, SLC9A9, RNF19B, ZNF687, KIAA0825, DNAJC16

Column: pcbi.1010761.s009.xlsx-Endo_GEMs-V1522
Genes (27): USP49, INPP4A, PNPLA8, SEC24D, SCAPER, SNRNP48, ARID1A, TAB3, REXO1, FAM111A, ZNF721, PKHD1L1, UAP1, PLEKHG2, KIN, P4HA2, KIAA0319L, MCTP1, KCTD13, RGS2, IL32, SPINK6, DHX34, TEPSIN, ZNF518A, CRTAM, ACOX1

Column: pcbi.1010761.s009.xlsx-Endo_GEMs-V1523
Genes (27): KIF20B, UBE4A, SOS1, FBRS, HIVEP2, RCAN2, DSE, RPAP1, ANKRD52, PRPF18, ZC3H8, TCOF1, ITGAE, INAFM1, HP, TFCP2, TUBB4B, SERPINH1, FN1, MIIP, MAPK11, ABL2, ESF1, TGFBR3, ZNRF1, SNX13, POLR2A

Column: pcbi.1010761.s009.xlsx-Endo_GEMs-V1524
Genes (27): FES, ZNF37A, FILIP1L, CXXC5, CCDC102B, KIAA0040, KAT2B, GOLM2, CEP290, NMT2, SLC25A24, TYK2, P4HA1, CEBPD, ZNF644, SH3BP2, SFMBT2, EBF1, PLEKHF2, LCAT, MFSD8, HMBOX1, ZZEF1, H1-2, ZHX2, MYO5A, BATF

Column: pcbi.1010761.s009.xlsx-Endo_GEMs-V1525
Genes (26): LTC4S, YTHDF3, ATP5MGL, MNT, RAB12, ADAMTS2, PI4KB, AMMECR1, DENND2D, NCOR2, ATG13, DAPK2, USP18, KRT17, ZBTB26, RREB1, SCAI, TSPAN13, CTBP2, GPALPP1, EPS15L1, ZNF595, COG8, ASGR1, PPP1R9B, DUSP18

Column: pcbi.1010761.s009.xlsx-Endo_GEMs-V1526
Genes (27): RPUSD2, GOLGA8A, GFOD1, GMEB1, LMTK3, NUDCD3, SLC25A36, CUX1, MXI1, RCHY1, LRCOL1, RGPD5, ZKSCAN1, TUBB6, ANKRD44, CSGALNACT1, NDRG2, HIPK2, GPATCH2L, SLC16A3, HECA, PANK2, NECAP1, TNPO3, BORCS5, CLSTN3, SAMD8

Column: pcbi.1010761.s009.xlsx-Endo_GEMs-V1527
Genes (25): BCL2L1, GKAP1, SNCG, AP3M1, ZNF316, ANGPT2, ZNF566, DLL4, TTC33, CHD3, ANKDD1A, DICER1, TAF8, TLR2, LGR6, NFYA, BCL6, TCOF1, NAGA, ELMO2, DUSP22, SNX22, WDR44, INKA2, ZFHX3

Column: pcbi.1010761.s009.xlsx-Endo_GEMs-V1528
Genes (28): HGS, MKNK1, ZNF780A, HERC4, C3, PANK2, GPATCH2L, MYC, C21orf91, PGF, PKIB, UBR2, THBD, PLBD1, NOL9, PARP10, ZNG1E, CMTM8, ALDOC, MME, USP7, TAGLN, ARID1A, PREX1, ANKRD52, NR4A2, EFNA1, APPL1
